Paper: PMC6913660
Source: Rummagene, which extracts columns of genes from supplementary tables. Genes are given as human symbols even where the study used another organism, and not in the table's order.

Column: ZJOM_12_1694383.nxml--Chemokine; ZJOM_12_1694383.nxml--Unnamed_0
Caption: and F. alocis with salivary chemokine concentrations were tested, and data are presented in **Table 3**  Correlation coefficients (R) of salivary concentrations of chemokines with the salivary relative abundance of six bacteria associated with periodontitis and with the total bacterial burden. The total bacterial burden: The sum of the relative abundance of P. gingivalis, T. denticola, P. intermedia, F. alocis, T. forsythia and P. micra. *(p < 0.05), **(p < 0.01)MCP-1MCP-2MCP-3MCP-4MDCMIFMIGMIP-1αIP-10
Genes (7): CCL13 MIF CCL2 CXCL10 CCL7 CXCL9 CCL8
